Source: Rummagene, which extracts columns of genes from supplementary tables. Genes are given as human symbols even where the study used another organism, and not in the table's order.

Genes (158): PLK4, RPS6KA2, PRKDC, TLK1, UHMK1, RPS6KA4, TBK1, CSNK2A2, HIPK2, MARK1, EEF2K, TTK, MAPK11, MAP3K5, IKBKB, CDK14, EGFR, CDK5, MAP3K3, MAPK1, BRSK1, AXL, MELK, DYRK2, CLK2, SGK3, MAP4K5, PAK1, DYRK1B, CAMK4, BRD4, MAPKAPK2, CAMK2G, RPS6KA5, STK3, HIPK3, BRAF, JAK2, ARAF, CDK9, PRKACB, HIPK1, TTBK1, PRKCD, PRKCA, MAPK15, MAP2K6, PKM, NLK, CAMK2A, BUB1, GSK3A, MOS, PRKCI, CDK16, NEK6, GRK6, GSK3B, EIF2AK2, CDK4, LATS1, ATR, MAPK10, CHUK, ULK1, VRK1, SMG1, PAK4, MAP3K2, ROCK1, GCK, PRKD2, MAP3K10, STK11, IRAK1, RAF1, MAPK7, PBK, MAP2K3, PAK5, CDK12, ULK2, NEK2, DAPK1, CAMK2D, FGFR1, MYLK, PRKD1, CDK18, PRKACA, MAP2K2, DAPK3, SLK, GRK5, DYRK3, MAP2K7, WNK2, ATM, MAPKAPK3, SRPK2, PKN3, CDK6, LATS2, CDC7, RPS6KA3, FGFR3, FGFR4, PKN2, ILK, CAMK2B, GTF2F1, CDK2, CDK20, PHKA1, PAK2, CAMKK2, PKN1, CSNK2A1, MAP4K1, INSR, CDK3, MAPK3, IKBKE, SRPK1, PDK2, CDK7, PTK2, ALK, PLK3, NME1, JAK1, MAP3K6, WNK4, MAP2K4, STK38L, PDK1, FGR, AAK1, AURKB, ULK3, PRKCG, STK25, PLK1, TLK2, NEK9, CDK1, CSNK2B, IGF1R, SGK1, LRRK2, WNK1, PRKG2, PRKCE, MARK2, MAP2K1, DYRK1A, CLK1, MAP3K1
Column: DataSheet3.xlsx-WT_TR-57_Kinase_Activity-Unnamed_1; DataSheet3.xlsx-WT_TR-57_Substrates-Unnamed_1; DataSheet3.xlsx-KO_TR-57_Kinase_Activity-Unnamed_1; DataSheet3.xlsx-KO_TR-57_Substrates-KinName
Caption: Click here for additional data file

Genes (217): CDK7, SGK3, ULK2, CSNK2A2, CDK9, PKN3, DAPK3, CDK3, MAP2K2, CDC7, SLK, LRRK2, MARK1, SRC, HIPK3, MOS, CHUK, ABL1, PAK2, MAPK14, BUB1, MAP2K3, TTK, CDK2, AAK1, MKNK1, PAK4, MAPK15, PRKCG, CAMK2A, EGFR, MAPK7, PRKCA, CDK12, MYLK, MAP3K8, FGFR4, STK25, CSNK1G1, MAP3K2, PRKAA2, PLK4, PRKG1, PRKCB, MAP2K6, PIM3, SRPK2, PKN2, MKNK2, CDK14, AURKA, MAPK3, FGFR1, MTOR, PTK6, NEK9, MAP3K1, MAPK6, MAP3K10, PDK4, CSNK2B, MET, PAK5, FGR, IKBKB, RAF1, RPS6KB1, ATM, RPS6KB2, CLK1, CAMKK2, DYRK2, RET, IRAK1, DYRK3, MAPKAPK3, PIM1, PKM, MAP4K2, PRKG2, LATS2, STK39, MELK, CDK20, CSNK1G2, TLK2, NEK2, AKT2, MAPK1, PLK1, ULK3, RPS6KA4, WNK4, RPS6KA3, JAK1, SGK1, PRKACB, CSNK1G3, PBK, NLK, CAMK2B, PTK2, CLK2, GSK3B, MAP3K12, TTBK1, FER, MAPK12, CAMK4, MAPK9, STK11, TRPM7, BRD4, UHMK1, BRSK1, DYRK1A, DYRK1B, AXL, CSNK1A1, FYN, MAPKAPK2, STK3, AURKB, PRKAA1, PRKACA, MARK2, HIPK2, MAP3K5, PRKCD, MERTK, TLK1, MAPK8, PRKCH, EIF2AK2, GTF2F1, RPS6KA5, CAMK2G, MAP3K3, MAP3K6, CDK16, PRKD1, PRKCQ, PDPK1, ULK1, INSR, GSK3A, SIK1, PAK1, MAP2K7, ARAF, NME1, MAP4K5, PDK1, WNK2, ROCK1, BCR, RPS6KA2, CAMK2D, PDK3, STK38, MAP3K7, STK38L, PRKCZ, MAPK11, LATS1, FGFR3, PHKA1, PIM2, PRKCE, SMG1, CDK18, IGF1R, ATR, NEK6, MAP2K1, CHEK2, PRKD2, NUAK1, BRAF, SRPK1, CDK5, PDK2, CSNK1D, RPS6KA1, CDK1, NUAK2, VRK1, LMTK2, CSNK2A1, AKT3, MAP4K1, CDK6, AKT1, PLK3, IKBKE, WNK1, CDK4, HIPK1, MAP2K4, BMX, CSNK1E, MARK3, EEF2K, GRK6, DAPK1, TBK1, ALK, PRKDC, MAPK10, PRKCI, JAK2, ILK, HCK, GRK5, CHEK1, PKN1, MAPK13
Column: DataSheet3.xlsx-WT_TR-57_Kinase_Activity-Unnamed_2; DataSheet3.xlsx-WT_TR-57_Substrates-Unnamed_2; DataSheet3.xlsx-KO_TR-57_Kinase_Activity-Unnamed_2; DataSheet3.xlsx-KO_TR-57_Substrates-KinGene
Caption: Click here for additional data file

Genes (714): RRAGC, H1-4, ANKRD28, FLII, ENSA, ARHGEF2, SRRM1, YAP1, MKNK1, SF3B1, HSPB1, RPS10, SUN1, MAFG, HIRA, PI4KB, TFPT, EMD, SLK, ACLY, KRT18, FOXO1, NFKB1, TBC1D4, BUB1, CCP110, KIF11, ATG9A, DDA1, ABRAXAS1, KMT5A, CDC16, SLBP, RPL21, KIDINS220, SLAIN2, ARID4A, GAB1, PRC1, BCL3, CDC25C, RANBP2, TTK, EEF2K, MRE11, VCPIP1, LRCH3, BRCA1, CC2D1A, GOLGA2, IRS2, SACK1G, DBN1, HNRNPC, LMNA, UNG, SNAPIN, CNOT12, BCAR1, NPM1, PPHLN1, PLCG1, SMC3, DPYSL3, PPARG, SRSF9, RSF1, IMPDH2, GOLGA4, MLH1, SOS1, DNAJC6, SET, DTD1, TOR1AIP1, PAK4, WTAP, FOXO3, EPS15, CEBPB, SRSF1, CHEK2, MFAP1, CENPE, GPS1, MAPK1, EZH2, DCP1A, GRK2, BABAM1, ILRUN, SDC2, XRN2, PPP6R2, EFHD2, METTL3, STMN1, ELL, POLR2A, LARP6, CDCA8, CIC, DCTN6, PKN2, PRKD1, USP24, SKP2, EGFR, SRSF3, MEF2D, PXN, RPS27, BAZ1B, KLC1, CEP170B, IGF2R, HNRNPH1, ZC3HC1, STAT3, RB1, PRKAB1, KIF23, CTDP1, DDX24, CD44, MYO9B, SRRM2, FADD, BCLAF1, RBM8A, USP16, CDK2, FZR1, SPAG9, CAMK2G, SH3BP2, SFPQ, CDK9, MACF1, NUP153, BCL6, BARD1, SSH3, PSMD2, ARHGAP24, GAPDH, SHC1, SRC, GAPVD1, EDC3, SGTA, SQSTM1, SP1, EIF4A3, MCM3, ARHGEF7, FOXK2, HSP90AA1, EGLN1, NCAPH, XPO5, HSPB8, PBRM1, MECP2, PEX14, FBXO4, BAIAP2, WAC, MAPK7, JDP2, CDCA5, AXIN1, LATS2, WDR62, ABI1, NKD2, EIF4G1, NF2, RBBP8, PPP1R12A, SAMHD1, DLGAP5, NRF1, CAVIN1, VIM, CDK7, MPLKIP, GTF2F1, CDC20, HIPK2, CLK3, EEF1D, AKAP12, NOL3, SLC9A1, FLCN, EPS8, DDX3X, PTGES3, RAB11FIP5, MAPK14, PYCR2, TTI1, ANKLE2, RFC1, EIF6, SETDB1, CTTN, SIK3, NUP98, PIMREG, JUN, AR, SLC7A11, ERCC6L, ARPP19, HJURP, XRCC6, MCM7, MAPK6, BRD9, MDM4, URI1, VASP, PAWR, TSC2, GSK3B, PTPRA, ORC6, ITPR3, PAICS, AKIRIN2, ZBTB16, STK3, BMI1, MAP2, FERMT2, KLC2, SLTM, HNRNPU, GORASP2, AAK1, ARRB1, LIG1, METTL1, SPOP, ULK1, CBY1, H2AX, GTF2I, TSC1, MTOR, ASF1B, ZFP36L1, SMC1A, PEBP1, DEK, PPP2R5D, G3BP1, TERF2IP, WDR77, TERF1, PABIR1, RPS3, SNRNP70, DROSHA, OGFR, NBN, H3-4, ARID1A, FOXM1, ZC3H8, PELP1, AMOTL2, TPX2, CAP1, BAD, CRK, PALLD, SARM1, PROSER2, JPT2, NRBF2, NR3C1, PAK2, CAD, GAS2L1, CRTC2, HNRNPA1, HNRNPD, PRKAA1, SMCR8, KDM2A, RALY, TERF2, TP53, NDEL1, EEF1B2, CAPN2, UIMC1, HDAC7, ATF6, CCNL2, TPR, UPF1, NUSAP1, H2BC18, USP1, GLE1, NCOA1, GINS2, DEPDC1, NUMA1, VCP, UVRAG, EPHA2, BAZ2A, RRM2, RIF1, MAPT, DNAJC5, PTPN1, MCRIP1, HOMER3, UBA1, OSBPL11, PLCB3, SCML2, GIGYF2, REST, PFKFB2, HMGN1, THRAP3, RUNX2, RECQL5, DDX52, PDHA1, ARNT, PRKCA, RPL12, SSH1, RPS6KB1, RBM7, AP2M1, ELAVL1, RAB11FIP1, HNRNPK, ORC1, HMGCS1, YBX1, MATR3, RBM3, MYH10, MYC, HDAC4, TRIM28, KSR1, MPZL1, ATG13, DYRK1A, BUB1B, SIRT2, CCDC88A, UBXN2B, ANAPC1, INCENP, FLNA, SSRP1, CTPS1, PCBP2, ATRIP, ORC2, SORBS2, WIPF1, TOP1, ZNF768, NCBP1, MTMR2, RPS6, CEP76, POLL, RXRA, NCOA3, CDKN1A, MARK3, LIMK1, KLC4, RNMT, MTA1, HMGA1, ATP2B1, ITGB4, BORA, PTS, WRN, NDE1, EYA3, CSNK2B, GRB10, LARP1, ISCU, ZFP36, RAD18, RCAN1, PDPK1, PSME3, DYNC1LI1, KAT5, CDK16, HDAC6, PHKA1, AJUBA, PRKDC, PPP1R2, UBE2O, TINF2, MYL12B, ADD1, ING5, UBTF, RTN4, EPRS1, OSTF1, MAP4, RAD9A, DNM1L, SRPK2, LIMD1, BLVRA, ECT2, CDT1, ZC3H11A, NDUFV3, NUCLEOLIN, PRKCD, PAK1, RCC1, CANX, POLDIP3, U2AF2, CALD1, SP3, ETV6, ABCF1, CARHSP1, KAT7, GAB2, RAF1, TAGLN2, KNL1, BAG2, RPL13, KPNA2, RBL2, FSCN1, CDK1, HTT, KIF4A, SCRIB, EXOC7, SORBS3, PTPN2, TFDP1, CAMKK2, NOLC1, MAF1, DPYSL2, PML, NUP133, EP300, YWHAQ, TRPM7, SETMAR, ETV3, CTNNA1, LMO7, ANP32B, PSMD1, EIF4G2, NUCKS1, ZNF609, USP14, TRIM32, KIF2C, MKNK2, SLC12A7, SSB, NCOA2, BAIAP2L1, CROCC, NHERF2, ANKRD17, SUPT6H, MARCKS, DCBLD1, POLR1G, PCYT1A, SPHK2, KIFC1, RPTOR, RFX1, ARHGAP31, CDC25B, PPP1R12C, EIF4EBP1, TFAM, MKI67, TOP2A, RPS6KA1, PPP1R7, PDXDC1, PPP1CA, RANBP3, MFF, KIF20A, TFEB, ZMYM2, UBAP2L, KDM5A, EIF4B, STK39, NDRG1, TP53BP1, BLM, DGCR8, PDCD5, LASP1, ERF, MCM4, PSIP1, DCK, ILF3, NFKB2, XPO1, ARHGAP17, ULK3, RABEP1, KIF1C, PAM, CCDC6, MAPRE1, PEA15, LMNB2, AHNAK, EIF4ENIF1, PPP2R5A, HMGA2, ARPC5, ATP1A1, NCOR2, MIS18A, RBM17, MBD3, CCT2, DUT, MCM2, ITCH, NEK7, LMNB1, CDK12, ATR, SUPT5H, RRAS2, CAMSAP2, PIKFYVE, CDC27, NIFK, RECQL4, ITPR1, PATL1, BCL10, IRS1, OXSR1, GYS1, HSF1, TOP2B, CRTC1, MARS1, NDC80, RARA, NFAT5, NELFA, RBM14, DAP, YY1, OSBP, H1-2, DLG1, DSN1, MEF2A, SF1, PSMA3, KHDRBS1, HMGN5, WNK1, LATS1, HNRNPA0, RICTOR, EHMT2, CBX3, GSK3A, USO1, EML4, MYH9, AKAP13, CLASP2, EEF2, SIRT1, CDCA2, PKM, HDAC2, KLF3, ATXN1, BACC1, ANXA2, MELK, PTTG1, NEDD4L, JUNB, TRAF4, RPRD1B, TLN1, CBX5, NFE2L2, HSP90AB1, TCF3, SRPK1, STIM1, NSFL1C, WASF2, KLF10, NCAPG, RACGAP1, CTNND1, MNX1, EMSY, CLOCK, MED1, UBR5, ERRFI1, NME1, FHOD1, IKBKB, BRAF, PTPN12, POU2F1, AKT1S1, BAG3, PGAM1, GJA1, ACACA, RAI14, RPS6KA4, PKN1, CEP55, SASH1, CBL, RBL1, TICRR, CDC25A, CAST, DNMT1, TCOF1, TMPO, EML3, RELB, NHERF1, GMPS, RAB3IP, LBR, CTNNB1, RUNX1, PARN, PRKAR1A, UHRF1, CTTNBP2NL, ADD2, CABLES1, CCNY, PGK1, PDCD4, LIG3, UBE2I, CRTC3, DLC1, KIF20B, CEP131, LIMA1, CHEK1, LYN, ETS1, PTK2, DAXX, MEFV, GFPT1, USF2, SKA3, FARSA, IWS1, WEE1, MDC1, NAGK, SPAST, PPP1R13L, NELFE, IRX2, WWTR1, NIBAN1, NUP50, PLEC, CSNK1E, PIK3C2A, CCM2, PHF8
Column: DataSheet3.xlsx-WT_TR-57_Substrates-Unnamed_4
Caption: Click here for additional data file

Genes (159): BRAF, ALK, BRSK2, MAP2K4, MAP3K6, DAPK3, MELK, CLK2, MAPKAPK3, PRKD1, PRKCD, ILK, HIPK1, HIPK2, ROCK1, FGFR1, STK26, CDK18, MAP3K3, CDK7, LRRK2, LATS1, NEK6, PKN2, RPS6KA3, CAMK4, PLK3, MAPKAPK5, PBK, GTF2F1, IKBKE, MAP2K3, PLK1, PAK2, RPS6KA5, PRKD2, ULK2, GRK5, SGK1, MAPKAPK2, PLK4, JAK1, AAK1, MAP2K2, STK25, MAP3K2, DYRK1A, MAP3K5, MAP2K7, WNK1, CDK5, WNK3, MAPK1, PRKCE, PKN3, NME1, EEF2K, STK38L, PRKCA, CLK1, MOS, PRKG2, MAPK7, STK3, PAK5, CDK1, MARK1, PRKDC, WNK2, TTK, MAP3K1, STK11, HIPK3, NEK2, MAP4K5, SRPK1, FGR, LATS2, EGFR, ATM, CDK4, CDC7, CAMK2G, IKBKB, MAPK3, UHMK1, SLK, MAP2K1, CHUK, PRKACA, DYRK1B, MAP2K6, PRKACB, PDK1, PHKA1, TBK1, CDK14, GSK3B, BRSK1, MAPK10, MAP3K10, ROCK2, SGK3, MAPK11, PRKCI, CAMK2B, DYRK3, PTK2, CDK6, BRD4, STK10, ATR, CAMKK2, CSNK2B, PRKCG, SMG1, AXL, RAF1, DAPK1, PAK4, MAPK15, CAMK2A, INSR, CAMK2D, CSNK2A1, BUB1, GSK3A, TAF1, DYRK2, ULK1, NLK, NEK9, FGFR3, VRK1, RPS6KA4, RPS6KA2, CSNK2A2, SRPK2, FGFR4, AURKB, ARAF, MARK2, CDK20, IRAK1, MYLK, WNK4, PKN1, TTBK1, JAK2, CDK9, GRK6, PAK1, CDK16, CDK12, PRKD3, PKM, PDK2, CDK2, CDK3
Column: DataSheet3.xlsx-WT_ONC201_Kinase_Activity-Unnamed_1; DataSheet3.xlsx-WT_ONC201_Substrates-Unnamed_1; DataSheet3.xlsx-KO_ONC201_Kinase_Activity-Unnamed_1; DataSheet3.xlsx-KO_ONC201_Substrates-Unnamed_1
Caption: Click here for additional data file

Genes (220): MAP4K5, SRC, MAP3K8, TTBK1, GSK3A, MAP3K10, GRK6, AKT3, CDK12, TBK1, AKT1, MELK, FGFR3, DAPK3, PKN3, MAP3K6, STK26, PAK5, PDK3, FYN, PRKD1, CDK4, CAMK2D, ROCK1, IKBKB, SGK1, GTF2F1, MAPK8, EGFR, AAK1, SGK3, CDK1, NUAK1, NUAK2, MARK3, MAP2K7, MAPK10, GSK3B, EEF2K, GRK5, MAP2K1, PIM3, RPS6KB2, STK25, CDK5, PBK, RPS6KA5, AURKA, CHEK1, CAMK4, FGR, CAMK2A, ATM, MAPKAPK3, HIPK2, CAMK1, MAP3K7, PRKCB, NME1, MAPK6, PIM2, MAPK12, MAPKAPK5, BRSK2, STK3, PRKCH, AURKB, PRKCG, NEK2, LATS1, PRKCI, ALK, UHMK1, CDK16, CSNK2A1, FER, RPS6KB1, PLK3, PKN1, PRKDC, PIM1, ARAF, TRPM7, PRKAA2, MAP2K6, MAPK7, LATS2, ABL1, AKT2, CAMK2G, WNK1, MAP3K3, PRKACA, PRKAA1, RET, CDK2, MYLK, MERTK, PRKD2, PHKA1, SIK1, DYRK2, PRKG2, PAK4, TTK, ATR, STK38, CDK18, STK10, CSNK1A1, PDK2, IKBKE, LRRK2, PAK2, SLK, CHUK, MAP2K4, MARK2, MAPK11, JAK2, PRKCA, MAPK13, MET, PRKCQ, PKN2, SRPK2, HIPK3, RPS6KA4, CDK7, CSNK1G3, BRAF, CDK14, CDC7, LMTK2, HCK, SRPK1, MAP2K3, PRKCE, HIPK1, MTOR, CSNK2A2, CDK9, RPS6KA1, CDK20, CHEK2, BMX, TAF1, CSNK2B, BCR, PTK6, MAPK14, ROCK2, MAP2K2, MAPKAPK2, CSNK1G1, MAPK15, AXL, PRKD3, VRK1, INSR, CSNK1D, MKNK1, PRKACB, DYRK1B, PRKCZ, BRSK1, PLK4, CLK2, BRD4, ILK, PDK1, CLK1, SMG1, PKM, CAMK2B, TYK2, RAF1, PDK4, MAP3K12, MAP3K2, STK39, PRKCD, NEK9, CSNK1G2, PRKG1, DYRK1A, CAMKK2, DAPK1, WNK4, MAPK1, WNK3, PTK2, FGFR4, MAP3K1, MAPK3, ULK1, CDK3, CDK6, NEK6, PLK1, STK38L, NLK, JAK1, RPS6KA3, RPS6KA2, CSNK1E, MARK1, MOS, IRAK1, MAPK9, BUB1, WNK2, FGFR1, PDPK1, ABL2, DYRK3, ULK2, MAP3K5, STK11, PAK1
Column: DataSheet3.xlsx-WT_ONC201_Kinase_Activity-Unnamed_2; DataSheet3.xlsx-WT_ONC201_Substrates-Unnamed_2; DataSheet3.xlsx-KO_ONC201_Kinase_Activity-Unnamed_2; DataSheet3.xlsx-KO_ONC201_Substrates-Unnamed_2
Caption: Click here for additional data file

Genes (776): KIF23, CBL, DPF2, CDKN1B, THOC5, SLAIN2, SLTM, DDX52, XPO5, ANKRD17, JDP2, ZC3H11A, GYS1, ETS1, DTD1, NCAPH, DAXX, SRSF1, HNRNPK, CSNK2B, MBD3, NFKB2, SKP2, ANP32B, RELB, RPL21, CCP110, DBN1, NSFL1C, FADD, EZH2, SACK1G, OSBP, SMC3, ERRFI1, RAB11FIP1, CRTC1, PNKP, RPL12, SIRT1, DNAJC5, MYC, SRRM1, CDC25C, EEF1D, CCM2, CCDC6, PKN1, FARSA, SARM1, USO1, EFHD2, CDCA5, NELFE, RPRD1B, PPP1R13L, S100A9, RBM8A, DYRK1A, HDAC2, RUNX2, SLC12A6, AKAP13, DAP, ECT2, RRM2, SRC, MCM7, PTK2, AKIRIN2, EGFR, CCNY, CLK2, GFPT1, ARPC5, PAK1, HDAC5, SMC1A, GRK2, SSH1, EMSY, TFPT, DLGAP5, MKI67, RARA, SLC12A7, CEP55, H1-2, SF3B1, UBXN2B, PFKFB2, ADD1, ATG9A, RPS6, CTNNB1, MTOR, LMNB2, RIOK2, FANCD2, RBM14, ANKLE2, LIN9, TTK, SREBF1, FBXO31, ATG13, ZBTB16, PATL1, TP53, WAC, CDK9, TFDP1, CDC25B, PDXDC1, NFKB1, NUP133, IWS1, EHMT2, USP14, JUN, ATG4B, RCC1, NOLC1, CDC27, CNOT12, EPS15, ATR, EIF5, BCL6, MAPT, SNRNP70, USP28, CAD, ETV6, GSK3B, YBX1, KRT18, YWHAQ, CLK3, TERF2, UVRAG, HMGA1, PYCR2, PITPNC1, EMD, RUNX1, CTDP1, MCM4, SUZ12, AR, CAP1, MAP2K4, CARHSP1, DEK, POLDIP3, TMPO, H1-4, CEP131, ARID1A, DCTN6, BARD1, HMGCS1, MIS18A, DNM1L, UIMC1, TOP2A, MYL12B, DLC1, CHD4, LBR, UPF1, MLH1, CHMP4C, CD44, OGFR, TAGLN2, TWIST1, EIF4A3, PPP1R12A, BAZ1B, NUMA1, ZNF768, PPARG, KIDINS220, PPP1CA, SSRP1, RPS6KA4, CDKN1A, VIM, WWTR1, PAK4, LIG3, PTTG1, GTF2I, MFF, NUCKS1, LMNA, INCENP, RBBP8, RACGAP1, MEF2A, RPS3, HNRNPA1, NCOR2, FZR1, FOXO1, FOXK2, LSP1, PRKAB1, SF1, PALLD, IL6ST, DYNC1LI1, PRC1, CCDC88A, NKD2, NEDD4L, GRB10, MAD2L1BP, BAG2, NDUFV3, CTPS1, ETV3, RAF1, SLK, RPTOR, JPT2, NFE2L2, AXIN1, POLL, GRK5, IRS1, PRKAR1A, BAIAP2, AHNAK, KNL1, MED1, RAMAC, RBM3, XPC, HDAC6, SPAG9, MAP2K1, EPRS1, CAMKK2, FRAT1, TERF2IP, STK3, EIF4G1, RBM7, PPP1R2, STAT3, CALD1, SH3BP2, HNRNPD, KDM2A, KLC2, TOPBP1, HNRNPU, MACF1, TPR, PBRM1, UFL1, SHC1, ANXA2, SASH1, PIKFYVE, EEF2K, HSP90AA1, PLK1, TOP2B, PTPRA, ERCC6L, NHERF1, NIBAN1, TOP1, ISCU, PDPK1, CAV2, ZC3H8, ERF, TRIM32, LIMK1, RBL2, EIF6, CRK, SRSF9, MYH10, RAD50, RRAGC, ATN1, HNRNPH1, MATR3, NPAT, TRPM7, WEE1, BCL10, SIK3, WDR62, SGTA, DNAJB1, EIF4ENIF1, TAF7, H3-4, PELP1, NUP50, NBN, JUNB, CFL1, CABLES1, ATF2, PTPN12, METTL1, WRN, TCF3, ORC2, GINS2, NRF1, MAP4, PCYT1A, PABIR1, ERAL1, ACLY, PTPN3, SP1, CAVIN1, MAPK6, LIG1, CDC20, RSF1, CLOCK, PIMREG, WNK1, CCNL2, SORBS3, NUCLEOLIN, AKAP12, PRKCD, NDE1, DCK, BRD9, USP24, TCF7L2, SETDB1, NUP153, PFKFB3, WDR77, RPS6KA1, CUEDC2, RRAS2, LIPE, HDAC3, AMOTL1, SEC16A, KAT5, DDX3X, DNAJC6, NCOA1, LYN, HSP90AB1, NR3C1, KDM4B, ILRUN, CDK2, GTF2F1, EDC3, FSCN1, PHF8, RIN1, AKT1S1, ARHGAP24, CAMK2G, CLASP2, SPHK2, PCBP2, PDCD4, PEA15, PPP2R5D, ZMYM3, ITPR1, PRKD1, ABRAXAS1, HSPB8, YY1, SIRT6, AKT1, KSR1, URI1, IRX2, LRCH3, HMGN1, SSB, POLR2A, TSC2, ARNT, KLF10, PML, CROCC, MECP2, TOR1AIP1, BCAR1, ARID4A, FUNDC1, CDC16, XRN2, LARP1, HMGN5, KIF1C, MAPRE1, NUSAP1, CDK12, MNX1, RICTOR, PRKACA, BACC1, PAK2, TYK2, ARHGEF2, NEK6, SRRM2, MAP3K11, GIGYF2, NHERF2, MKNK2, HIRA, SCML2, YAP1, ELAVL1, NCAPG, PPP2R5A, BORA, OSBPL11, MFAP1, KIF13B, ZFP36L1, MCM2, CKAP2, NCOA2, TAX1BP1, U2AF2, CRTC3, SETMAR, BABAM1, XRCC6, CDC6, EIF4EBP1, SLC9A1, FOXM1, HACE1, CAAP1, FLCN, HNRNPC, TCOF1, RFC1, RAD9A, SCRIB, CBX5, LATS1, PTPN2, NFYA, MPLKIP, PSMA3, HSF1, PTPN1, BAD, MYH9, MAPK14, SSH3, KDM5A, STK39, GTSE1, PSME3, RASSF1, MCM3, GIT1, WASF2, CENPE, NUP98, GAPVD1, PROSER2, RNMT, RPA2, RBM17, LASP1, IMPDH2, MELK, HNRNPA0, RAB11FIP5, SRSF3, MARCKS, IRS2, PDCL, USP1, RBL1, MTMR2, LMNB1, SLC7A11, USF1, TPX2, UHRF1, FLNA, SPOP, USP16, ARHGDIA, PGAM1, CDK7, GPS1, ARHGAP35, UBR5, ELL, ABI1, HDAC4, VASP, CTNNA1, ILF3, PSIP1, WWC1, PHKA1, PPP6R2, KLF3, EIF4B, MYO9B, THRAP3, RCAN1, RPL13, EML3, MEFV, MAF1, ARRB1, NDC80, KLC4, RIF1, CRTC2, OTUB1, AJUBA, CAPN2, SET, NOL3, GOLGA2, HTT, TINF2, SUPT5H, KIF4A, PXN, CTR9, VCPIP1, DEPDC1, SUN2, SIRT2, MEF2D, LLGL1, DCP1A, BRAF, EP300, PARD3, GMPS, TRAF4, ATF7, PTS, TICRR, CHEK2, PRKAA1, NCOA3, TBC1D1, PI4KB, LARP6, HJURP, NRBF2, DGCR8, ARHGAP31, DNMT1, GSK3A, MPZL1, NFAT5, RAD18, ROCK2, DSN1, SH3BP5, PIK3C2A, UBA1, CEBPB, SENP2, RRP12, GLE1, ATP2B1, PDHA1, ARFIP1, RANBP3, DDA1, PLCG1, SFPQ, ITPR3, STMN1, TBC1D4, ATP1A1, NELFA, BAZ2A, DPYSL2, CDC25A, LATS2, ID1, LMO7, METTL3, CDK1, MAPK1, CUX1, CCT2, SUN1, ELP1, CCNE1, SRPK2, GOLGA4, RPS27, HDAC7, DROSHA, CBX3, G3BP1, CDCA8, RXRA, BLVRA, H2AX, FOXO3, OXSR1, CCNH, IKBKB, SAMHD1, GORASP2, SLBP, PKN2, NCBP1, CSNK1E, EGLN1, FHOD1, PRDX6, BAG3, CTTNBP2NL, RPS10, NDEL1, MYBL2, BMI1, FLII, CC2D1A, PTGES3, RECQL4, NDRG1, MASTL, MTA1, CBY1, EEF2, GAB1, SP3, CANX, UBTF, DDX24, RALY, SPAST, HNRNPM, BCLAF1, NIFK, MDC1, FH, PHB2, FBXO4, ARHGEF7, CREB1, TERF1, KDM1A, ABCF1, SQSTM1, BUB1B, PRKDC, PKM, KIF20A, PPP1R7, PARN, EEF1B2, TTI1, ZNF609, HSPB1, ATRIP, RAB3IP, SOS1, CEP76, KAT7, OSTF1, MARS1, NME1, SUPT6H, RANBP2, CTNND1, MAP2, XPO1, ZC3HC1, POLR1G, KIF11, WIPF1, RPS6KB1, STIM1, CHEK1, PRKCA, CAMSAP2, RB1, CIC, EPS8, AAK1, POU2F1, CEP170B, RECQL5, GJA1, SPIN1, NPM1, TFCP2, MARK3, CDCA2, AGO2, PEBP1, ING5, HMGA2, RTN4, SSR1, PTK2B, PGK1, SORT1, KLC1, ENSA, TFAM, TACC3, ORC1, SORBS2, TRIM28, IGF2R, EML4, AP2M1, WTAP, STAT1, H3-3A, RABEP1, TP53BP1, FERMT2, UBAP2L, MEF2C, SRPK1, TLN1, PEX14, PLCB3, CCDC106, KPNA2, CDK16, REST, SKA3, HDAC1, BCL3, CTTN, RFX1, ORC6, MCRIP1, UBE2O, LIMA1, BAIAP2L1, BRCA1, FMNL2, EIF4G2, CDT1, UNG, PSMD1, KIF20B, WASL, DUT, ANAPC1, PPP1R12C, EXOC7, SDC2, PAICS, PDCD5, SNAPIN, NF2
Column: DataSheet3.xlsx-WT_ONC201_Substrates-Unnamed_4; DataSheet3.xlsx-KO_ONC201_Substrates-Unnamed_4
Caption: Click here for additional data file

Genes (715): MATR3, BRCA1, HTT, TRIM28, LATS2, ATXN1, SUPT6H, UBE2I, TSC1, NFAT5, FLNA, SLTM, METTL3, HMGN1, LIMA1, RPRD1B, PPP6R2, MAPK7, CDK12, PDPK1, ARID1A, ABCF1, CTPS1, GTF2I, SH3BP2, MFAP1, ACLY, HSF1, TAGLN2, RBM7, PCYT1A, ISCU, AXIN1, CSNK1E, GAPDH, PGAM1, MYH10, DDX52, DCK, HMGA2, ANAPC1, GLE1, DPYSL2, HNRNPD, PABIR1, GJA1, PLEC, TOP1, SF3B1, MARS1, BAZ2A, WEE1, SOS1, GRB10, H2AX, JUN, ERRFI1, ASF1B, RCAN1, PDHA1, RECQL4, CCM2, RPL12, EML4, UIMC1, H2BC18, KDM2A, EGLN1, BCL6, PRKAB1, PEBP1, GAB2, PPP1R12C, SRPK2, TBC1D4, GOLGA4, SMC3, NELFA, HSP90AA1, HNRNPC, MCM3, ZC3H8, ARHGAP31, WASF2, TINF2, HNRNPK, HMGCS1, TOR1AIP1, H3-4, SPAG9, CTTN, BABAM1, PPP1R12A, NOL3, DNM1L, CDC16, SPOP, FOXK2, BRAF, FLCN, JPT2, KIF11, CTDP1, CAST, EEF2K, HSPB8, PPP1CA, CTNNA1, PEX14, EYA3, ITPR1, CDK2, MCM4, POU2F1, PPP1R7, PPP1R13L, RAD18, WNK1, SEPTIN7, SORBS3, BAIAP2L1, RBM14, KSR1, SQSTM1, GMPS, SLAIN2, UHRF1, TPX2, BRD9, ETV3, SRSF3, PAK2, PAM, CDCA8, RRAS2, DAXX, MAPK6, TOP2B, USP14, RARA, UPF1, ETS1, CAMKK2, CRTC2, GAPVD1, PAK4, IKBKB, ATP2B1, MFF, CLASP2, AJUBA, WWTR1, GTF2F1, RAF1, NPM1, TFAM, GRK2, SFPQ, RBL1, NFKB2, SETMAR, SP1, AHNAK, CDK1, MYL12B, ANKLE2, PELP1, EPS15, SLC9A1, EIF4ENIF1, MKNK2, EHMT2, PPHLN1, HNRNPU, FOXO3, SPHK2, NCBP1, RB1, SP3, ADD2, USP1, ARHGAP17, CCT2, SPAST, EIF4G2, HNRNPH1, FBXO4, SDC2, DPYSL3, NEK7, CCDC88A, NDEL1, ARHGEF2, KIF4A, STAT3, AKAP12, KAT5, ARID4A, MAPK14, NME1, RFC1, PSMA3, MBD3, SIRT2, SSRP1, MAPRE1, CC2D1A, DYNC1LI1, MKI67, ARNT, PSIP1, RPS6, ANKRD28, SUPT5H, PTPN2, RBBP8, FSCN1, MELK, SRSF9, NUP153, STK39, EEF2, SIRT1, KIF1C, SARM1, WIPF1, NUP50, PTTG1, LYN, NFKB1, OXSR1, CAMK2G, CAVIN1, TFPT, BLM, U2AF2, VCPIP1, NDUFV3, HSPB1, PIMREG, RSF1, PBRM1, RALY, BLVRA, DCBLD1, RUNX1, SRSF1, BAD, OSBP, MCRIP1, CCP110, SMC1A, ATG9A, ABI1, NIFK, AMOTL2, DYRK1A, NCAPG, ELAVL1, EPHA2, MNX1, AKAP13, HNRNPA1, LATS1, AAK1, NF2, PYCR2, WDR62, INCENP, NSFL1C, ARHGEF7, FOXO1, LIG1, PSME3, PATL1, MARCKS, EML3, MARK3, ITCH, PALLD, PRKDC, DLC1, KLC1, NCOA2, TFEB, HDAC6, TCF3, EPRS1, RRAGC, EXOC7, CIC, LMO7, DAP, GOLGA2, MAP4, SKA3, PLCG1, EGFR, EIF4B, MCM7, DNAJC5, MTMR2, AP2M1, CCDC6, SKP2, AR, SRRM2, RANBP2, CEP55, UBA1, RPS10, USP24, IRS2, ELL, PTK2, VCP, HJURP, NDC80, ILRUN, RFX1, PAK1, ATF6, IWS1, JUNB, HOMER3, GSK3A, KNL1, WRN, POLL, AKT1S1, GORASP2, EIF4EBP1, PFKFB2, NCOA3, HIPK2, PRC1, MAPT, EPS8, NUCLEOLIN, HSP90AB1, IMPDH2, PML, CDCA2, CBX5, MAP2, DBN1, PARN, REST, TICRR, CTTNBP2NL, SASH1, UBXN2B, ORC6, RELB, DEPDC1, NEDD4L, SSH1, MCM2, STK3, TERF2IP, EMSY, DCP1A, CANX, MEF2A, RNMT, ETV6, CDKN1A, ADD1, BAG3, H1-2, ATP1A1, RXRA, PSMD2, CCNY, NR3C1, CRK, PXN, MED1, EFHD2, DGCR8, TERF1, OSTF1, TFDP1, MYC, PLCB3, CEP170B, RAI14, RACGAP1, VASP, BAIAP2, PDXDC1, CHEK2, SNRNP70, DTD1, ZNF609, PTGES3, RRM2, PGK1, SAMHD1, SGTA, LRCH3, PTPN12, MLH1, RPS6KA4, SIK3, HMGN5, RPS27, EIF6, PAICS, ACACA, NIBAN1, TP53BP1, ANKRD17, SNAPIN, BACC1, SET, PRKCD, MECP2, BORA, SLC12A7, VIM, NUP98, BUB1B, MPZL1, LARP1, ITGB4, TP53, KPNA2, KLF10, CDK16, HDAC4, NAGK, CDC20, DROSHA, MAPK1, SORBS2, PHF8, MDC1, PPP2R5D, NCOA1, RANBP3, CAPN2, ERF, TLN1, RPS3, BMI1, FLII, MAFG, ING5, FZR1, CDC27, DDA1, NUMA1, EZH2, CDC25A, CBY1, CROCC, METTL1, HNRNPA0, PRKCA, ECT2, NCOR2, BCL10, RBM8A, PKN2, CLOCK, TTI1, XPO5, POLR1G, ATG13, GINS2, DLG1, CSNK2B, KRT18, LARP6, GAB1, ABRAXAS1, GAS2L1, ANXA2, CRTC3, ARPC5, EIF4G1, MTA1, WTAP, GFPT1, KLC2, GSK3B, CEP76, CLK3, RAD9A, KIFC1, ZC3HC1, PTPRA, NRBF2, UBTF, BCAR1, TRPM7, MYH9, RBM17, SUN1, HDAC7, MRE11, NCAPH, PHKA1, CENPE, PTPN1, FADD, FARSA, BARD1, CDC25C, KLC4, SETDB1, ZNF768, XRN2, CEP131, ULK3, SSB, RECQL5, CDK7, LBR, BUB1, MEFV, OSBPL11, SHC1, MYO9B, GPS1, WAC, NKD2, SACK1G, YY1, PKN1, MAF1, MACF1, CNOT12, ITPR3, BAG2, KIF2C, KAT7, TOP2A, FERMT2, CAD, RPL13, ORC1, TERF2, RPTOR, ATRIP, CARHSP1, PCBP2, CDK9, RPL21, DSN1, DLGAP5, KLF3, PPP1R2, UNG, AKIRIN2, XPO1, RAB11FIP5, LMNB1, PIK3C2A, NELFE, NDRG1, DUT, PRKAA1, CBX3, EMD, PRKAR1A, PSMD1, LIMD1, OGFR, YAP1, NBN, ZFP36L1, IRX2, KIF20A, KMT5A, RBL2, RPS6KB1, MEF2D, ULK1, SLK, RABEP1, LASP1, RCC1, XRCC6, FOXM1, CD44, MDM4, PDCD5, PKM, MKNK1, NHERF2, NUSAP1, NRF1, STMN1, CEBPB, NOLC1, USP16, HDAC2, CDT1, PPP2R5A, ZC3H11A, FHOD1, PAWR, EIF4A3, PDCD4, KIF23, HMGA1, CTNNB1, RPS6KA1, KDM5A, TRAF4, CCNL2, PRKD1, CRTC1, UBR5, KHDRBS1, RTN4, CAP1, PI4KB, RIF1, G3BP1, SMCR8, LIG3, SCRIB, UBE2O, BAZ1B, ZFP36, ZBTB16, SCML2, ZMYM2, JDP2, GYS1, THRAP3, ERCC6L, PEA15, TPR, POLDIP3, STIM1, USF2, YBX1, BCL3, HIRA, NDE1, SSH3, LMNB2, SLBP, RBM3, SF1, KIDINS220, ENSA, UBAP2L, CBL, PIKFYVE, DEK, IRS1, TMPO, NUP133, POLR2A, IGF2R, WDR77, ORC2, GIGYF2, MPLKIP, PROSER2, NUCKS1, EEF1D, RICTOR, USO1, DNMT1, KIF20B, TCOF1, ARRB1, ARPP19, EP300, ANP32B, MTOR, YWHAQ, CTNND1, CDCA5, UVRAG, CALD1, TTK, PPARG, ATR, BCLAF1, TSC2, DDX24, NHERF1, NFE2L2, PTS, EDC3, LIMK1, CABLES1, RAB3IP, TRIM32, SLC7A11, CAMSAP2, EEF1B2, SRPK1, RAB11FIP1, MIS18A, SRC, URI1, DNAJC6, CDC25B, H1-4, DDX3X, SRRM1, ILF3, LMNA, RUNX2, DCTN6, CHEK1, ARHGAP24
Column: DataSheet3.xlsx-KO_TR-57_Substrates-SubsGene
Caption: Click here for additional data file

Genes (678): LARP6, FADS3, ZNF585B, SNX17, SPRY4, JDP2, GCFC2, SARS1, SPIRE1, PTPN13, SAFB2, ANKRD12, UFSP2, CBS, TSEN15, KRT86, C1orf174, BEST1, FRA10AC1, MAML3, FTH1, PLPP5, MLXIP, CLDN15, SLC6A9, DDX10, FAM86B1, AGO2, UBE2G2, RGPD5, CTSD, ATXN7, ACADSB, IRF1, ISCU, NOMO3, CLCN3, MCUR1, SLC38A9, DDX49, PRPF40A, CREBRF, MBNL2, COPS5, MARF1, ARID4B, LARP1, TADA2B, THBS3, LUC7L2, NIPAL3, MLXIPL, SLC25A36, STK40, CTC1, VEGFA, ABLIM3, SHMT2, SH3BP2, SLC37A2, ATRN, PCK2, ADAMTSL4, OSBPL6, ASS1, PABPC1L, ANK2, IBTK, ELAPOR2, TRIM27, ZNF770, GTF3A, SERPINH1, PSMA3, DPH7, TCEA1, ZFP36L1, WSB1, FAM120AOS, TNC, TXNDC5, PHGDH, SH3KBP1, AKNA, ADCK5, NPLOC4, E2F5, ZDHHC17, TUBE1, TIPARP, MAT2A, FBXO25, GATAD1, SLC37A3, PSAT1, COL6A2, PLRG1, KLHL5, HIPK2, DHDDS, NPIPA1, NQO1, SLC25A37, RBM6, PCMTD2, L3MBTL2, LTB4R2, MTRR, WARS1, XPOT, HP1BP3, SEPSECS, IMPACT, KLF4, ODF2, ZCCHC8, RAB3GAP1, SRP9, ITCH, TMEM79, ATXN3, MIA3, TMEM150A, TMEM182, HACE1, FLRT1, CARF, TIMM23B, VAMP4, SPTB, INTU, TMEM231, TATDN3, PDXK, SLC12A6, ZNG1F, USP36, NPIPA9, TVP23C, LRRC49, STIM1, SLC25A29, BCL2, FLYWCH1, RTCA, SLC35A4, MAP2K5, ANKZF1, TRMT44, BIN3, CEACAM19, ZFP69B, BRAP, TPD52L1, PCDH1, DCUN1D4, UPP1, GCLC, SIRT5, HAX1, SLC7A2, RNF19A, KIZ, ZEB1, ANKRD11, TIMM44, WDR35, OR51B5, UNC5B, ATMIN, CORO1C, FBXL13, ZNF277, PTPRM, RBMS2, CFAP69, KAT2A, CHMP2A, DTWD1, TAX1BP1, BROX, RBCK1, ZZEF1, ALPK1, ERFE, CXCL3, DYNC2LI1, SLC24A1, MARCHF6, MEF2D, MME, CUL9, ERCC6, NISCH, CAPRIN2, CCND3, NIT2, PPWD1, THRAP3, FLCN, NT5C3A, FOXK2, RAP1GAP2, HERPUD1, QSOX1, MSH5, PTGR2, PIGA, TK2, DCTN4, ELMOD1, ZNF84, ZNF841, RSKR, DDIT3, TP53BP1, PICK1, MTMR4, GPT2, CRACR2B, NFE2L1, KDM6B, ZNF587, RICTOR, SORBS2, SLC38A1, SLC27A1, OXNAD1, AKR1C1, PRDX6, SLC7A11, ZNF292, NSMAF, TSC22D3, MYO9A, TMEM41B, GFPT1, UNC50, GCLM, UGGT2, ZNF83, D2HGDH, NBPF1, ZBTB25, CSAD, SIRT3, ZFP64, DYRK3, SPCS3, ZFHX3, MXI1, FLNB, ABI3BP, UAP1L1, PAN2, EIF2B5, TMEM175, POR, TRAPPC6B, GMPPA, MYO1B, MTNAP1, PKD1, DOCK6, STRN, UCN, ZNF641, XBP1, COPA, PGM2, IPO9, PDZD8, SSBP2, ACTL6A, PPP1R15A, AHCYL1, IMMP2L, OSER1, N4BP1, ADAT1, NCKAP5L, PPP2R5E, PCM1, KRI1, ZNF687, PLA2G4B, IL13RA1, DNHD1, ZNHIT1, ABCF2, COBLL1, ZNF766, UBR5, LONP1, SLFN5, COA1, ZNF181, ZNF37A, ICA1L, PPOX, PRMT5, CHD1L, IL33R, ANO6, ADAT2, IDH1, ANKRD42, TUT4, ERAP1, PMS2, SQSTM1, GOLGA8A, COL6A3, PRELID3B, FAM91A1, GPCPD1, ZNF33A, PGAP1, WDR45, TRA2A, NUPR1, CCDC9, ADAMTS6, ZPR1, PDCD4, NKTR, SLC1A5, EIF1, MTHFD1L, CALCOCO2, B4GALT7, PABPC1, TARS1, HIKESHI, DYM, ZXDC, RNF6, KIAA0319L, FMNL1, TMEM184B, TRIM16, CSNK2A1, NEK1, PYCR2, CARS1, MINDY4, RAI14, CMIP, CSNK1A1, SENP5, EEIG1, SLCO4A1, PCGF5, POLI, NRCAM, TRIM25, KLHL36, KATNBL1, MARS1, NKD2, HMBOX1, ASNS, MAN2C1, AZI2, PER1, ELP2, CAMKK1, APBB3, CTBS, ARHGAP26, RPL13A, PIGL, PAWR, PPM1K, OGT, TRIB3, SPTLC1, ANAPC1, ANKMY1, MORC2, FMR1, SEC24D, SLC43A1, ZFAND1, MTHFD2, AIG1, U2AF1L4, STK4, PLBD2, RHBDD2, VPS26B, CLCN5, CPNE7, DPM1, SLC48A1, VRK2, SPTBN2, DTD1, RPF2, AIRIM, MAMDC4, OXCT1, SFSWAP, MXD1, IGF2BP2, PPIL3, CFAP263, PRNP, CDK16, PUS7L, MLLT6, ZFYVE28, NBR1, IL6ST, RABL2A, MTHFS, GK, POLR1A, ADM2, NEBL, KCNMA1, CCSER2, AP1AR, PARP11, HEATR1, FYN, PPP2R3B, MRNIP, RELN, BCAT1, INTS10, FBXL8, SKIL, CLTCL1, PORCN, POC1B, RC3H2, SPIDR, CDC42BPA, G6PD, IFT88, USE1, GOLGA6L9, STK36, YJEFN3, CCNL2, PTK2B, ENPP2, IFT38, PCNX1, TNPO3, ZBTB7B, RAB10, RSAD1, DRC4, PHF21A, PTPN4, PRIMPOL, PEX1, ERRFI1, FBXO32, NRDC, CYP2R1, CASC3, GDAP2, DDRGK1, SRGAP1, PTPRG, KMT5B, ENOSF1, PHYKPL, BRWD1, NPDC1, SNRK, POLR3C, RNF217, ROBO3, MST1, NFXL1, DYNC1LI2, CTIF, TCAF2, MRPL32, ABCG1, RFC5, SLC35E2B, ARHGEF2, WDR33, RPS12, NPIPB12, PRSS53, RNF146, PTPDC1, NPIPB4, PSAP, PTP4A2, L3HYPDH, ALKBH3, HYOU1, NHLRC3, RPAP1, CBY1, SDAD1, YIPF6, IFRD1, GLRX, NAA25, HMGN1, MXRA8, ADGRG2, POLRMT, RILPL1, VPS37A, SAMD4B, GTPBP2, MKRN1, MED10, GPR108, ITGA5, STC2, EXOSC8, LRRC27, ACTMAP, IL20RB, TARBP1, GDF15, RALGDS, ZHX3, TTC17, SPOUT1, KCNG1, WDR27, FAH, DKC1, EIF2S3, TPR, SLC30A7, ULK1, PYGB, AGO3, MYC, HTRA3, ZFC3H1, CCPG1, PGGHG, TFDP2, WDR45B, NFKBIL1, PAXBP1, SYT7, NCAM1, PYCR1, MARK3, COG1, BOD1, ARPP19, STK24, ERP29, LIAS, ZNF197, ERGIC1, RALGAPA1, RPS27, NOMO2, RPAP2, NOP14, TLK1, HDDC3, CAPN2, AKR1C2, COLGALT1, SDCCAG8, KLF3, ICE2, MARCHF5, NCOA3, KLHL29, NADK2, SPG21, RNF114, TMEM267, RCCD1, SLC25A6, CALM2, GIGYF1, MKNK2, NEIL2, RHEB, TXNRD1, PCNP, ATP5F1C, POLR1H, ZMYM6, LTB4R, NDUFAF7, SMOX, CDH13, DYNC2I1, CRCP, ZNF333, LMO4, BDH2, INSR, ABCC3, SUPT3H, CIRBP, IARS1, TBC1D8, CNTNAP1, NAT9, STX16, ZNF550, NBPF11, PARP8, KLHDC2, CCDC174, FAM76B, WASHC4, VPS41, RIPK2, ZC3H8, DGKA, C9orf72, PYGO1, R3HDM2, MLKL, NOP53, PROSER3, WDR19, HEMK1, ZBTB38, TFG, USP25, NARS1, SH3TC1, MSTO1, TMEM214, CDK20, FNBP4, ITGB4, RIOK3, ACAD11, NECAP1, OSBPL10, GK5, TMEM120B, AKAP17A, AP1G2, ASB1, RPGR, SESTD1, CCDC163, FNBP1, PAFAH1B1, TGIF1, RAB3IP, CD55, TAF1A, JMJD7-PLA2G4B, CBLB, CLIP1, PGAP2, CAMSAP2, POLD4, MIA2, AKTIP, HPS4, TFRC, TTF2, KDM4C, GOLGA8N, KCMF1, GOLGA8B, XPO1, TACC2, SNUPN, ADGRA3, ACP6
Column: DataSheet4.xlsx-ONC201_GO_UP-Transcripts_Used
Caption: Click here for additional data file

Paper: PMC10103842 (part 1 of 2)
